Gene lists read by software from the paper's tables and supplementary files (Rummagene). Names were converted to human gene symbols, whatever the organism studied; row order is not kept.

Genes (7): MT-ND1, MT-ND2, MT-ND3, MT-ND4, MT-ND4L, MT-ND5, MT-ND6
Column: v1.xml-Table_2-Gene

Paper: PMC13166157
